Paper: PMC7376244
Gene lists read by software from the paper's tables and supplementary files (Rummagene). Names were converted to human gene symbols, whatever the organism studied; row order is not kept.

Column: 41398_2020_Article_874.nxml--Genes
Caption: Thirteen of the 16 genes were significantly different among the four groups (see Table **2**)  Candidate gene expression dataHealthy controls (Con) N = 40A2MCRPIL-1betaIL-6MIFTNF-alphaP2RX7CCL2CXCL12AQP4ISG15STAT1USP18FKBP5GRSGK1
Genes (14): SGK1 USP18 IL6 MIF STAT1 TNF CXCL12 AQP4 ISG15 CCL2 CRP FKBP5 P2RX7 A2M

Column: 41398_2020_874_MOESM1_ESM.docx-0-Explanatory_variables
Caption: Inclusion and exclusion criteria are presented in the **Supplementary Material**  Supplementary Material
Genes (11): CXCL12 FKBP5 A2M TNF IL6 MIF SGK1 P2RX7 STAT1 CRP CCL2
